Paper: PMC11949505
Source: Rummagene, which extracts columns of genes from supplementary tables. Genes are given as human symbols even where the study used another organism, and not in the table's order.

Column: MCO2-6-e70147-s001.docx-0-Target
Genes (8): CDH1, FN1, SMAD4, SNAI1, SNAI2, TJP1, TWIST1, VIM
